Paper: PMC5675649
Gene lists read by software from the paper's tables and supplementary files (Rummagene). Names were converted to human gene symbols, whatever the organism studied; row order is not kept.

Column: oncotarget-08-87494.nxml--Feature_name; oncotarget-08-87494.nxml--Gene_name
Caption: values larger than 0.360 were extracted, corresponding to the eighteen genes listed in Table **2**  The top 18 features in the MaxRel feature listTTNRPS20RPLP2TRBC2RPSARPS11RPL11RPS16CD3GRHOHCD27RPL27RPL9RPL31ATMFAURPL34RPL6
Genes (17): ATM, CD27, CD3G, FAU, RHOH, RPL11, RPL27, RPL31, RPL34, RPL6, RPL9, RPLP2, RPS11, RPS16, RPS20, RPSA, TTN
